Paper: PMC12257312
Source: Rummagene, which extracts columns of genes from supplementary tables. Genes are given as human symbols even where the study used another organism, and not in the table's order.

Column: fcvm-12-1611668.nxml-Table_1-Gene
Genes (6): TLR4, FOS, MYD88, GAPDH, CLU, CXCL8

Column: Datasheet1.docx-0-ID
Genes (23): CXCL8, FADS2, ITGA2B, CLU, GPR15, CD24, KDM5D, ZFP57, UTY, LRRN3, RPS4Y1, USP9Y, EIF1AY, TNFAIP6, TMEM176A, IL1R2, CLEC5A, TMEM176B, PVALB, FOS, DDX3Y, TAS2R43, AK5

Column: Datasheet1.docx-1-Gene_name
Genes (18): AK5, KDM5D, FOS, CD24, CLU, DDX3Y, RPS4Y1, TNFAIP6, IL1R2, PVALB, USP9Y, EIF1AY, TMEM176A, CXCL8, LRRN3, UTY, GPR15, TMEM176B
